Paper: PMC10268236 (part 2 of 2)
Gene lists read by software from the paper's tables and supplementary files (Rummagene). Names were converted to human gene symbols, whatever the organism studied; row order is not kept.

Column: pnas.2217122120.sd02.xlsx-Sheet1-SYMBOL
Caption: Dataset S02 (XLSX)  Click here for additional data file
Genes (2173): AAK1 AASDHPPT AATF ABCC3 ABCD3 ABCE1 ABHD4 ACADVL ACAP2 ACLY ACOT7 ACTG1 ACTG2 ACTN1 ACTR1A ACTR6 ACVR2A ADA ADAM10 ADAM9 ADAMTS15 ADAMTS6 ADAMTSL2 ADGRG1 ADGRG6 ADISSP ADORA1 ADRM1 AFF4 AGAP3 AGPAT2 AGTPBP1 AHNAK AIDA AIFM2 AIP AK6 AKAP11 AKAP12 AKAP6 AKAP8L AKR1A1 AKR1B1 ALCAM ALDH1A1 ALDH3A2 ALDH6A1 ALDOA ALG10 ALG3 ALG6 ALKBH7 ALPK1 ALYREF AMMECR1 AMPD2 ANAPC11 ANAPC13 ANGPT1 ANGPTL4 ANKLE2 ANKRD12 ANKRD26 ANKRD34A ANKRD39 ANKRD54 ANKRD9 ANLN ANP32E ANTKMT ANXA1 ANXA6 AP1B1 AP1G1 AP1S1 AP1S2 AP1S3 AP2A1 AP2A2 AP2S1 AP4E1 APBA2 APBA3 APCDD1L API5 APOOL APPBP2 APPL1 APRT AQP1 ARAF ARAP3 ARFGAP1 ARFGAP2 ARFIP1 ARFIP2 ARHGAP1 ARHGAP11A ARHGAP22 ARHGAP28 ARHGAP29 ARHGAP5 ARHGDIA ARHGEF1 ARHGEF40 ARL5B ARL6 ARL6IP1 ARL6IP5 ARL8B ARMC1 ARMC6 ARMC9 ARMCX3 ARPIN ARPP19 ARRB1 ARRDC3 ARRDC4 ARSK ARV1 ASAP2 ASCC2 ASCC3 ASL ASNSD1 ASPM ATAD3A ATAD3B ATAD5 ATF4 ATG101 ATG4B ATG4C ATG4D ATL3 ATOX1 ATP11C ATP13A1 ATP13A3 ATP2C1 ATP5F1D ATP5F1E ATP5IF1 ATP5MC1 ATP5MC2 ATP5MC3 ATP5ME ATP5MF ATP5MJ ATP5PO ATP6V0B ATP6V0D1 ATP6V1C1 ATP6V1F ATR ATRX AUP1 AURKAIP1 AXIN1 AZIN1 B4GALT3 B4GALT4 B4GALT6 BAD BAG1 BAG3 BAG6 BAX BBLN BBS10 BCAP31 BCAR1 BCAR3 BCAT1 BCL7C BCL9L BCLAF1 BCO2 BID BLOC1S1 BLOC1S6 BLTP1 BLVRB BMI1 BMP6 BNIP3L BOK BOLA3 BOP1 BORCS8 BPNT2 BRAT1 BRCA2 BRI3 BRIX1 BRMS1 BROX BTF3L4 BUB1 BZW1 C11orf68 C12orf57 C18orf54 C19orf53 C1orf122 C5orf22 C5orf34 C6orf62 C8orf82 CAAP1 CAB39 CACNA1C CACNA1H CACNA2D1 CACTIN CAMK2D CAND1 CAP1 CAPN1 CAPN2 CAPRIN1 CAPZA1 CAPZA2 CARD10 CARD19 CASD1 CASP4 CAV1 CAV2 CAVIN3 CBARP CBR1 CBX5 CCDC12 CCDC124 CCDC14 CCDC146 CCDC167 CCDC6 CCDC81 CCDC82 CCDC85B CCDC86 CCDC88A CCDC9 CCDC90B CCDC92 CCHCR1 CCL2 CCM2 CCN1 CCN2 CCNA2 CCNC CCND1 CCNG1 CCNG2 CCNJL CD151 CD164 CD1D CD274 CD2AP CD2BP2 CD320 CD46 CD47 CD63 CD82 CDC27 CDC34 CDC37 CDC42EP1 CDC50A CDCA2 CDCP1 CDH13 CDK1 CDK10 CDK18 CDK2AP2 CDK4 CDKN2A CDR2L CEBPB CELF2 CENPE CENPF CENPI CENPK CENPQ CENPT CENPV CENPX CEP15 CEP192 CEP350 CEP44 CEP55 CEP57 CEP57L1 CEPT1 CERK CETN3 CFAP97 CFL1 CFL2 CFTR CHAC1 CHCHD10 CHCHD5 CHCHD6 CHD9 CHIC1 CHIC2 CHML CHMP4B CHPF2 CHRM2 CHSY3 CIAO2B CIAPIN1 CIB1 CILK1 CIP2A CISD3 CIZ1 CKAP2 CKB CLASRP CLCN3 CLIC1 CLIC4 CLIP2 CLIP4 CLMB CLOCK CLPP CLPTM1 CLTA CLTB CLU CLUH CMPK1 CMTM3 CMTM6 CNN1 CNN2 CNOT7 COBLL1 COL16A1 COL27A1 COL4A1 COL4A2 COL4A6 COL6A1 COL6A2 COL8A1 COLEC10 COLEC12 COMMD1 COMMD10 COMMD4 COMMD5 COMMD8 COMT COPE COPRS COPS2 COPS4 COPS6 COPS7A COPS9 COQ4 CORO1B CORO2B COTL1 COX4I1 COX5A COX5B COX6A1 COX6B1 COX7A2 COX7B COX7C COX8A CPD CPLANE1 CPNE3 CPNE7 CREB3 CREB3L1 CRLF1 CRLS1 CRYAB CSDC2 CSE1L CSK CSNK1G2 CSRNP1 CSRP1 CST1 CST3 CSTB CTDNEP1 CTNNBL1 CTPS1 CTSD CTU1 CTU2 CTXN1 CUL2 CUL4B CUL5 CUTA CYBA CYBRD1 CYC1 CYCS CYP51A1 CYTH2 DAB2 DACT1 DAP DAP3 DAPK3 DAZAP1 DBF4 DBN1 DCAF10 DCBLD1 DCK DCLK2 DCLRE1A DCP2 DCPH1 DCTN3 DCUN1D1 DCUN1D4 DCXR DDA1 DDAH1 DDAH2 DDIAS DDRGK1 DDX39A DDX41 DDX54 DDX56 DEDD2 DEF8 DEK DENND1B DENND2A DEPDC1 DEPTOR DESI2 DGCR8 DGKZ DHX37 DIAPH3 DIO2 DKK3 DLD DLGAP4 DLGAP5 DLK1 DLST DMAC2 DMAP1 DMXL1 DMXL2 DNAJB14 DNAJC10 DNAJC13 DNM1L DNM2 DNMBP DNPH1 DOCK7 DPM2 DPP4 DPY19L1 DPY19L4 DPYSL2 DRAP1 DRG2 DSC3 DSCC1 DSEL DSG2 DSN1 DTWD1 DTWD2 DTX3L DTYMK DUS1L DUS3L DUSP1 DUSP23 DVL1 DYM DYNC2I2 DZIP3 EBNA1BP2 ECH1 ECHS1 ECI1 ECSIT ECT2 EDF1 EDN1 EEF1D EEF1E1 EEF2 EFEMP1 EFEMP2 EFHD2 EFTUD2 EGLN1 EHD1 EIF1 EIF2AK2 EIF2B2 EIF3B EIF3D EIF3E EIF3G EIF3I EIF3K EIF4EBP1 EIF5A2 EIF6 EIPR1 ELK1 ELK4 ELOB ELOVL1 ELOVL2 ELOVL5 ELP4 EMB EMG1 EML4 EMP1 EMP3 ENPP4 EPB41L5 EPHA2 EPHB2 EPHX1 EPN1 EPPK1 ERBIN ERCC1 ERCC2 ERGIC3 ERI1 ERI3 ERO1A ERRFI1 ETFRF1 ETS2 EVA1A EVL EXOC1 EXOC5 EXOSC1 EXOSC4 FAABTP FAAP20 FADS3 FAH FAM111B FAM117B FAM174C FAM3C FAM43A FAM50A FAM89B FAM91A1 FANCB FAR1 FARSA FAS FASN FASTK FASTKD2 FASTKD4 FAT1 FAT3 FAU FBL FBLIM1 FBRS FBRSL1 FBXL18 FBXL3 FBXW5 FCGRT FGF2 FGF7 FGFR1 FGL2 FHL1 FHL2 FHL3 FHOD1 FIBP FIP1L1 FIRRM FIS1 FJX1 FKBP8 FKTN FLAD1 FLNA FLNC FLRT3 FLYWCH1 FLYWCH2 FMNL3 FMR1 FOSL1 FOXD1 FOXL1 FOXP4 FPGS FPGT FRMD4A FRYL FSCN1 FSD1L FST FSTL3 FTH1 FTL FURIN FXR2 FXYD5 FYTTD1 FZD2 FZD3 FZD4 FZD8 G2E3 G3BP2 G6PD GABBR2 GADD45GIP1 GAL GALC GALK1 GALM GALNT7 GAR1 GAS2L3 GASK1B GATAD2A GCNT1 GCNT4 GDF7 GEN1 GET1 GET3 GET4 GFER GFPT2 GFUS GGA1 GIPC1 GLI2 GLMN GLO1 GLS GMFB GMIP GNA13 GNAI1 GNAQ GNAS GNB2 GNB4 GNG11 GNG12 GNG5 GNPDA2 GNPTG GOLGA4 GOLT1B GPAA1 GPAT3 GPBP1 GPC6 GPCPD1 GPD1L GPD2 GPI GPR180 GPS1 GPSM1 GPX4 GRAMD1A GRHPR GRINA GRK6 GRN GRWD1 GSKIP GSS GSTCD GSTM3 GSTP1 GTF2A1 GTPBP1 GTPBP8 GUCY1A1 GUF1 GUK1 GXYLT1 GYPC H2AZ1 H2BC12 H3-3A HACD2 HACD3 HARS1 HAT1 HAUS6 HBEGF HCFC1R1 HDAC5 HDAC7 HDGF HEATR5A HECTD1 HECTD3 HEG1 HES4 HES6 HGH1 HGS HIC1 HIF1A HIGD1A HINT1 HIPK3 HLA-A HLA-C HLTF HM13 HMGA1 HMGB2 HMMR HOMER3 HOXA13 HPCAL1 HPF1 HPRT1 HPS1 HRAS HS2ST1 HS3ST3A1 HSD17B10 HSD17B11 HSF1 HSPA13 HSPA1A HSPB1 HSPBP1 HSPE1 IBTK ID3 IDH3B IDH3G IER2 IER3 IER3IP1 IER5 IER5L IFFO1 IFI16 IFI27L2 IFIT1 IFNAR1 IFNGR2 IFRD1 IGFBP2 IGFBP3 IGFBP4 IGFBP7 IKBIP IL13RA1 IL18 IL1B IL27RA IL32 IL6ST IL7 IL7R IMPA1 INAFM1 INF2 ING5 INO80C INO80E INTS11 INTS15 IPO11 IPO7 IPO8 IQGAP2 IRAK1 IREB2 IRF2BPL IRF3 ITFG1 ITGA1 ITGA11 ITGA5 ITGA6 ITGB3 ITGB3BP ITM2C ITPA ITPR1 ITPRIP JAZF1 JMJD6 JMJD8 JOSD2 JPT1 JUN JUNB JUND JUP KANK2 KAT2B KATNAL1 KATNBL1 KCNJ2 KCNK3 KCNMA1 KCTD11 KCTD12 KCTD9 KDELR1 KDM5C KIAA0586 KIF11 KIF14 KIF18A KIF20B KIF23 KIF2A KIF5B KIFC3 KITLG KLC1 KLF13 KLF2 KLF5 KLHL21 KNL1 KPNA3 KPNA4 KRAS KRI1 KRT10 KRT81 KXD1 LACTB2 LAGE3 LAMA3 LAMP2 LAMTOR1 LAMTOR2 LAMTOR4 LANCL1 LAPTM4A LARP4 LARP6 LDB3 LGALS1 LIFR LIG1 LIG4 LIMD2 LIMK1 LIN54 LIN7A LIN7C LIPA LMAN1 LMAN2 LMBR1 LMBRD2 LMF2 LONP1 LOX LOXL1 LPGAT1 LRATD1 LRBA LRIG1 LRP1 LRRC17 LRRC40 LRRC58 LRRC8A LRWD1 LSM10 LSM2 LSM4 LSM5 LSM7 LTBP1 LTBP2 LTBP4 LTN1 LUM LXN LY6E LYPLA2 LYRM2 LYRM4 LYSMD3 LZTFL1 LZTS1 MAD2L1 MAFK MALT1 MAN1A1 MAN1A2 MAN1C1 MAN2A1 MAN2C1 MANEA MAP1B MAP1S MAP2K2 MAP2K3 MAP3K11 MAP3K14 MAP3K20 MAP7D1 MAP9 MAPK8IP3 MARCKS MARCKSL1 MASTL MAZ MBNL1 MBNL2 MBNL3 MBOAT2 MBP MBTPS2 MCAT MCOLN1 MCRIP1 MCRIP2 MDFI MDGA1 MDH2 MDK MDM2 ME2 MEA1 MED15 MEF2D MEIS2 MELK MET METRNL METTL26 MEX3D MFAP2 MFAP4 MFSD12 MGAT4A MGAT4B MGLL MGP MICALL1 MICOS13 MICU3 MIGA1 MINDY2 MIS18BP1 MITF MLKL MLPH MLST8 MMD MME MMGT1 MMP10 MMP14 MMP16 MMP2 MMP24 MMP24OS MMS19 MMS22L MN1 MOB1A MOB4 MORF4L2 MOSPD1 MOSPD2 MPDU1 MPG MPST MRC2 MRPL10 MRPL12 MRPL14 MRPL20 MRPL21 MRPL23 MRPL28 MRPL34 MRPL36 MRPL37 MRPL4 MRPL41 MRPL42 MRPL43 MRPL51 MRPL52 MRPL54 MRPL55 MRPS10 MRPS12 MRPS15 MRPS2 MRPS21 MRPS26 MRPS34 MRPS7 MRTFA MSH2 MSMO1 MSN MT-ATP8 MT1E MT1X MTCH1 MTLN MTPN MTX1 MTX3 MUS81 MVB12A MVD MYADM MYBBP1A MYC MYDGF MYEF2 MYG1 MYH9 MYL6 MYL6B MYO1D MYO9B MYOCD MYRF MZT1 MZT2A MZT2B NAA10 NAA15 NAA38 NAA50 NADK2 NAE1 NAGK NAMPT NAPRT NAT14 NAT9 NAV1 NAXE NBEAL1 NCAPG NCAPG2 NCAPH2 NCKAP1 NCLN NCOA2 NCOR2 NCS1 NDC1 NDC80 NDFIP2 NDRG1 NDUFA1 NDUFA11 NDUFA12 NDUFA2 NDUFA3 NDUFA6 NDUFAF2 NDUFB10 NDUFB11 NDUFB2 NDUFB4 NDUFB7 NDUFB9 NDUFC2 NDUFS3 NDUFS5 NDUFS6 NDUFS8 NDUFV1 NECAP2 NEDD1 NEDD8 NEK1 NEK2 NEK7 NELFCD NELFE NEMP1 NENF NEO1 NFATC4 NFKB2 NFKBIA NFKBIB NFKBIE NFKBIZ NFYB NFYC NGF NGRN NHERF2 NHP2 NHSL3 NIBAN2 NICOL1 NIPA1 NIPBL NLE1 NLK NME1 NME3 NOB1 NOC2L NOC4L NOP10 NOP53 NOSIP NPM3 NPNT NPTX1 NPW NQO1 NR1D2 NR1H2 NR2F6 NR4A1 NREP NRG1 NRIP3 NRXN3 NSFL1C NSMF NSUN5 NT5C NT5C3B NT5DC2 NTHL1 NTM NTMT1 NTN4 NUAK2 NUBP2 NUCB2 NUCKS1 NUDC NUDT1 NUDT14 NUDT15 NUDT3 NUF2 NUFIP2 NUMA1 NUP210 NUP54 NUP93 NUS1 NXT1 OAF OAZ1 OCIAD1 OCIAD2 ODAD2 ODC1 ODF2L OGFRL1 OLR1 OPA1 OPN3 ORAI1 ORAI2 ORC3 ORC4 ORC5 OSBPL8 OSGIN1 OSMR OST4 OSTC OSTM1 OTUB1 OTUD1 OXCT1 P4HA1 P4HA2 PABIR2 PACS1 PAFAH1B3 PAG1 PAK2 PALM2AKAP2 PALS1 PAMR1 PANK3 PANX1 PANX2 PAPOLA PAQR3 PARK7 PARPBP PARVB PAXX PBK PBX1 PCBP1 PCDH1 PCDH7 PCDHGC3 PCYOX1 PDCD10 PDCD4 PDCL3 PDE5A PDLIM1 PDLIM2 PDLIM3 PDLIM4 PDLIM7 PDP1 PDXK PDXP PEG10 PEPD PERP PES1 PEX16 PEX6 PFDN1 PFDN2 PFDN4 PFDN5 PFKP PFN1 PGAP6 PGLS PGP PGRMC2 PHB1 PHB2 PHC2 PHF6 PHIP PHLDA2 PHLDA3 PHLDB1 PHPT1 PHTF2 PHYKPL PI4K2B PIGF PIK3C2A PIK3CB PIKFYVE PIM1 PIR PISD PITPNA PITPNM1 PITX1 PJA2 PKM PKN1 PKN2 PKP2 PLAU PLAUR PLCE1 PLD3 PLEK2 PLEKHM2 PLEKHO1 PLK3 PLK4 PLN PLOD2 PLP2 PLPP4 PLS3 PLXNB2 PLXND1 PM20D2 PMEPA1 PMF1 PML PMM1 PNMA2 PNP PNPLA2 PNRC2 POC1B POGLUT3 POLD2 POLE3 POLE4 POLQ POLR1F POLR2E POLR2F POLR2J POLR2L POLR2M POLR3D POLRMT POMGNT1 POP7 POR POT1 POU2F2 PPCDC PPIA PPIB PPIF PPIP5K2 PPM1D PPM1K PPP1CA PPP1CB PPP1CC PPP1R11 PPP1R12C PPP1R13L PPP1R14A PPP1R14B PPP1R15A PPP1R18 PPP2CA PPP2R1A PPP2R5E PPP3CA PPP3CB PPP4C PPP4R2 PPP4R3B PPP6C PPP6R1 PPP6R3 PQBP1 PRADC1 PRAF2 PRDX2 PRDX5 PRELID1 PREPL PRKAA1 PRKCI PRKCSH PRMT1 PROCR PROK1 PRPF31 PRPS1 PRR11 PRR9 PRRG1 PRSS3 PRXL2A PSD4 PSENEN PSIP1 PSMA1 PSMA7 PSMB3 PSMB4 PSMB5 PSMB6 PSMB7 PSMB9 PSMC3 PSMC4 PSMC5 PSMD10 PSMD12 PSMD2 PSMD3 PSMD4 PSMD8 PSME1 PSME2 PSMG3 PTBP2 PTBP3 PTGES2 PTGES3 PTGS1 PTGS2 PTK7 PTMS PTOV1 PTPN13 PTPRF PTPRN PTRH2 PUF60 PUS7L PXDC1 PXN QSER1 R3HCC1 R3HDM4 RAB10 RAB11B RAB11FIP1 RAB11FIP2 RAB11FIP5 RAB14 RAB27A RAB27B RAB30 RAB34 RAB6A RAB8B RABAC1 RABEP2 RABGGTA RACK1 RAD1 RAD17 RAD18 RAD21 RAD23A RAD51AP1 RAI1 RALGPS2 RALY RAMP1 RANBP6 RAP1GDS1 RAP2A RAP2C RAPGEF6 RARRES2 RASA3 RASGRP3 RASL11A RAVER2 RB1 RB1CC1 RBCK1 RBL1 RBM19 RBM42 RBM47 RBM7 RCN2 RECK REEP3 RELA RELB RESF1 REV3L REX1BD RFC3 RFK RFTN1 RFXANK RGMB RGS10 RHBDD2 RHBDF1 RHBDF2 RHOBTB3 RHOC RHOD RHOG RHOT1 RHOT2 RIC8A RIDA RIF1 RIMOC1 RLIM RMI1 RNASEH2C RNF126 RNF138 RNF139 RNF14 RNF141 RNF181 RNF25 RNF40 RNH1 RNPS1 RO60 ROMO1 ROR1 RP2 RPL10 RPL10A RPL11 RPL12 RPL13 RPL13A RPL18 RPL18A RPL19 RPL21 RPL22 RPL23 RPL23A RPL24 RPL27 RPL27A RPL28 RPL30 RPL31 RPL32 RPL34 RPL35 RPL35A RPL36 RPL36AL RPL37 RPL37A RPL38 RPL39 RPL4 RPL41 RPL6 RPL7A RPL8 RPLP0 RPLP1 RPLP2 RPS11 RPS12 RPS13 RPS14 RPS15 RPS15A RPS16 RPS18 RPS19 RPS19BP1 RPS2 RPS20 RPS21 RPS23 RPS24 RPS25 RPS26 RPS27 RPS27A RPS28 RPS29 RPS3 RPS4X RPS4Y1 RPS5 RPS6 RPS6KA3 RPS6KA4 RPS6KB2 RPS7 RPS8 RPS9 RRAD RRAS RRM2B RRP1 RRP12 RRP36 RRP7A RSPO2 RTCB RTL8A RTL8C RTN2 RUSC2 RUVBL2 S100A11 S100A13 S100A16 S100A6 SAC3D1 SACK1G SACM1L SAMD1 SAMD12 SAMD4B SAMD8 SAP18 SART1 SASS6 SBDS SBSPON SC5D SCAF1 SCAMP1 SCAMP3 SCAND1 SCARB1 SCARF2 SCG2 SCHIP1 SCN5A SCNM1 SCOC SCP2 SCYL1 SCYL2 SDF2L1 SDF4 SDHB SDHD SEC14L2 SEC23A SEC24A SEC61B SEL1L SELENOH SELENOI SELENOM SELENOW SEM1 SEMA3A SENP6 SERF2 SERINC1 SERINC3 SERPINB1 SERPINB9 SERPINE1 SERTAD1 SERTAD3 SESN2 SESN3 SETD7 SF3A1 SF3A2 SF3B2 SF3B4 SF3B5 SFRP2 SFXN3 SGF29 SGK1 SGMS2 SGO1 SGO2 SGPP1 SGTA SH2D4A SH2D5 SH3BGRL SH3BGRL3 SH3BP1 SH3BP4 SH3BP5L SH3GL1 SH3GLB2 SH3PXD2B SH3TC1 SHARPIN SHCBP1 SHKBP1 SHMT2 SHOC2 SIPA1 SIPA1L3 SIRT2 SIVA1 SKA2 SKP2 SLC10A3 SLC12A4 SLC12A9 SLC16A2 SLC16A7 SLC1A5 SLC20A1 SLC22A17 SLC25A22 SLC25A24 SLC25A28 SLC25A39 SLC25A46 SLC27A4 SLC30A7 SLC30A9 SLC35A3 SLC35A4 SLC35A5 SLC35B3 SLC35E4 SLC35F2 SLC35F5 SLC35H1 SLC38A1 SLC38A12 SLC38A2 SLC38A9 SLC39A10 SLC39A13 SLC39A8 SLC3A2 SLC43A1 SLC4A2 SLC4A4 SLC52A2 SLC5A6 SLC6A8 SLC75A1 SLC7A5 SLC9A1 SLF1 SLF2 SLIRP SLX9 SMAD7 SMAGP SMARCA4 SMARCA5 SMARCAD1 SMARCD3 SMC2 SMC4 SMCHD1 SMG5 SMG9 SMIM14 SMIM15 SMN1 SMTN SMURF1 SNAPC4 SNCB SND1 SNF8 SNRNP25 SNRNP48 SNRPA SNRPB SNRPD2 SNRPF SNU13 SNX14 SNX17 SNX5 SNX6 SNX7 SOAT1 SOCS1 SOCS2 SORT1 SOS1 SOX17 SOX4 SOX9 SP140L SPAG7 SPATA33 SPCS3 SPEG SPINK6 SPOCD1 SPOPL SPPL2A SPRY2 SPRY4 SPRYD3 SPSB1 SQSTM1 SRA1 SRF SRM SRP54 SRP9 SRSF1 SRSF10 SRSF9 SRXN1 SSBP4 SSNA1 SSR2 SSR4 SSU72 SSX2IP ST6GALNAC4 STAG1 STAG2 STARD10 STARD3 STAT1 STC2 STIL STIP1 STK10 STK26 STOM STOML2 STRA6 STRADB STRN4 STT3B STUB1 STX4 STYX SUPT5H SUV39H2 SUZ12 SVEP1 SYDE1 SYMPK SYNC SYNCRIP SYNE1 SYNGR2 SYNPO2 SYPL1 SYT7 SYTL2 SZRD1 TAF10 TAF1D TAF9B TAGLN TAGLN2 TAGLN3 TALDO1 TANGO2 TAOK1 TAP1 TARBP2 TASOR TAX1BP1 TBC1D10A TBC1D10B TBC1D17 TBC1D2 TBC1D23 TBCB TBCEL TBKBP1 TBL1XR1 TBL3 TBX18 TBX2 TBX3 TCAF1 TCF25 TCF3 TDG TEAD3 TECR TERF1 TFAM TFE3 TFPI TFRC TGFB1 TGFB1I1 TGFBI TGFBR1 TGFBR3 THAP12 THAP4 THAP5 THOC5 THOP1 TICAM1 TIFA TIMM10 TIMM13 TIMM17B TIMM50 TIMM8B TIMP1 TIPRL TKT TLCD4 TLE5 TLN1 TLN2 TLNRD1 TM4SF1 TM9SF3 TMED2 TMED3 TMED5 TMED7 TMED9 TMEM106B TMEM11 TMEM120A TMEM123 TMEM128 TMEM132A TMEM134 TMEM135 TMEM147 TMEM158 TMEM161B TMEM167A TMEM181 TMEM184A TMEM192 TMEM208 TMEM222 TMEM258 TMEM259 TMEM263 TMEM47 TMEM51 TMEM64 TMEM65 TMEM97 TMPO TMSB10 TMT1A TMTC1 TMTC2 TMTC3 TMX3 TMX4 TNFRSF10D TNFRSF12A TNFSF15 TNIP1 TNIP2 TNPO1 TNS1 TOM1 TOMM34 TOMM40 TOMM5 TOMM7 TOMM70 TOP1MT TOP2A TOP2B TOR4A TP53I3 TPBG TPD52 TPI1 TPM1 TPM2 TPRA1 TPST2 TRABD TRAF3 TRAF4 TRAF7 TRAM1 TRAP1 TRAPPC1 TRAPPC2L TRAPPC8 TRHDE TRIB3 TRIM11 TRIM2 TRIM28 TRIM47 TRIM59 TRIM69 TRIM8 TRIP11 TRIP6 TRIQK TRIR TRMT1 TRMT112 TRMT1L TRNP1 TRPM7 TSC22D3 TSHZ1 TSLIG3C TSNAX TSPAN14 TSPAN4 TSR3 TSSC4 TTC21B TTK TTLL12 TTYH3 TUBA1A TUBA4A TUBB6 TUBGCP2 TUFM TWF1 TWF2 TWSG1 TXNDC17 TXNDC5 TXNIP TXNL4A TYW5 U2SURP UBA3 UBA52 UBA6 UBALD1 UBASH3B UBB UBC UBE2B UBE2D1 UBE2I UBE2J2 UBE2K UBE2M UBE2S UBE2V2 UBE2W UBE3A UBL4A UBL5 UBLCP1 UBTD1 UBXN1 UBXN6 UBXN7 UCHL1 UCHL5 UCK2 UEVLD UFD1 UFL1 UGCG UGDH UGGT2 UHMK1 UNC45A UPP1 UQCC2 UQCC3 UQCRC1 UQCRH UQCRHL UQCRQ URM1 USE1 USF2 USO1 USP1 USP12 USP14 USP16 UTRN UXT VAC14 VAMP3 VASP VAT1 VBP1 VCAM1 VDR VEGFA VEGFB VGF VOPP1 VPS13A VPS13C VPS26A VPS28 VPS35 VPS51 VPS72 VTA1 WASHC4 WDFY1 WDR1 WDR13 WDR18 WDR74 WTIP XIRP1 XPO1 XPO4 XRN1 XRN2 YAP1 YBX1 YIF1A YIF1B YJU2 YOD1 YTHDC2 YTHDF3 YWHAZ ZBED5 ZBTB1 ZBTB17 ZBTB41 ZBTB45 ZBTB7B ZCCHC3 ZDHHC2 ZFAND2B ZFP30 ZFP36L1 ZFP91 ZFPM1 ZFYVE16 ZFYVE21 ZKSCAN8 ZMIZ2 ZMPSTE24 ZMYM1 ZNF148 ZNF22 ZNF316 ZNF358 ZNF37A ZNF414 ZNF451 ZNF469 ZNF518A ZNF519 ZNF579 ZNF598 ZNF654 ZNF672 ZNF680 ZNF703 ZNF771 ZNF777 ZNF787 ZNF804A ZNF83 ZNF865 ZNF888 ZNF92 ZNHIT1 ZNRD2 ZPR1 ZRANB2 ZWILCH ZYG11B ZYX

Column: pnas.2217122120.sd04.xlsx-Regulation_of_Cell_Adhesion-Unnamed_1
Caption: Dataset S04 (XLSX)  Click here for additional data file
Genes (15): CORO2B FGL2 IGFBP2 IL6ST IL7 IL7R KIF14 MBP MME NRG1 PLXND1 SFRP2 SOX9 UBASH3B VCAM1

Column: pnas.2217122120.sd04.xlsx-Regulation_of_Cell_Adhesion-Gene
Caption: Dataset S04 (XLSX)  Click here for additional data file
Genes (14): CORO2B FGL2 IGFBP2 IL6ST IL7 IL7R KIF14 MBP MME NRG1 PLXND1 SFRP2 SOX9 UBASH3B

Column: pnas.2217122120.sd04.xlsx-Cell_Cycle-Unnamed_1; pnas.2217122120.sd04.xlsx-Cell_Cycle-Gene
Caption: Dataset S04 (XLSX)  Click here for additional data file
Genes (30): ASPM BRCA2 BUB1 CCNA2 CCNJL CDCA2 CDK1 CENPE CENPF CENPQ CEP55 DDIAS DLGAP5 KIF11 KIF14 KIF18A KIF23 KNL1 MAD2L1 MELK NCAPG2 NDC80 NEK2 NEK7 PLK4 RAD1 SGO2 STIL TOP2A TTK

Column: pnas.2217122120.sd04.xlsx-Cytoskeleton_Organization-Unnamed_1; pnas.2217122120.sd04.xlsx-Cytoskeleton_Organization-Gene
Caption: Dataset S04 (XLSX)  Click here for additional data file
Genes (25): ANLN ASPM BRCA2 CDK1 CENPE CORO2B DLGAP5 FGF7 IQGAP2 KIF11 KIF18A KIF23 LDB3 MAD2L1 MYO1D NDC80 NEK2 NEK7 NUF2 PLK4 PTK7 RHOBTB3 SOX9 STIL TTK

Column: pnas.2217122120.sd04.xlsx-Microtube_Based_Proccesses-Unnamed_1; pnas.2217122120.sd04.xlsx-Microtube_Based_Proccesses-Gene
Caption: Dataset S04 (XLSX)  Click here for additional data file
Genes (19): ASPM BRCA2 CDK1 CENPE DLGAP5 KIF11 KIF14 KIF18A KIF20B KIF23 MAD2L1 NDC80 NEK2 NEK7 NUF2 PLK4 RAB27B STIL TTK

Column: pnas.2217122120.sd04.xlsx-Circulatory_System_Development-Unnamed_1; pnas.2217122120.sd04.xlsx-Circulatory_System_Development-Gene
Caption: Dataset S04 (XLSX)  Click here for additional data file
Genes (16): CDK1 COL4A1 COL4A2 EDN1 KLF5 LDB3 LOXL1 NFATC4 NRG1 PLXND1 PTK7 SFRP2 SOX9 STIL TGFBR3 VCAM1

Column: pnas.2217122120.sd04.xlsx-Cellular_Response_to_DNA_Damage-Unnamed_1; pnas.2217122120.sd04.xlsx-Cellular_Response_to_DNA_Damage-Gene
Caption: Dataset S04 (XLSX)  Click here for additional data file
Genes (16): ATAD5 BRCA2 CDK1 FANCB HMGB2 MASTL MMS22L NFATC4 PARPBP PHLDA3 POLQ RAD1 RAD51AP1 RFC3 TOP2A USP1
